Paper: PMC2838864 (part 2 of 4)
Source: Rummagene, which extracts columns of genes from supplementary tables. Genes are given as human symbols even where the study used another organism, and not in the table's order.

Column: 1471-2105-11-108-S4.TXT--Unnamed_1
Caption: "B" (down) group (see examples of SplicerAV output in additional files 1, 2, 3, **4**)  Additional file 4Tab delimited SplicerAV output of CTNNB1 vs. GFP over-expression  Click here for file
Genes (1939): PKP4, PI3, CHTOP, CDC16, WDR59, VPS37C, WFS1, KLF7, RTL10, AHNAK2, GNB1, SRRM1, RTKN, LARS1, SDAD1, NLGN2, GPSM3, MAPK1, PLA2G4B, PRKCSH, ASAP1, OTUB2, GSTM1, QSER1, CELF3, TIMP3, ADGRG1, ACTR1A, TBC1D5, NRG1, TMBIM4, OGFR, SNRPB, CLCF1, CGGBP1, LDLRAD4, GDE1, TLE1, SEMA3C, ST14, MYO6, ITGAV, PDXK, TRAPPC12, CFAP410, WAC, CELF1, PER1, OPTN, SLC25A29, CTDSPL, TOP2A, LMNA, MRTFA, YWHAQ, SMYD2, TAF15, SEC22C, NAV2, RBMS3, PQBP1, C11orf24, BAG1, MAP2K2, TSPAN3, SGSM3, ERRFI1, GDI2, PARG, FLRT2, PRICKLE4, ATP6V1D, GDPD5, DAAM1, E2F4, PEX16, DST, TSPAN31, ARL6IP5, ATP5IF1, SYNCRIP, SETD5, TMEM230, AK8, SAMD4A, KLHDC4, ANP32B, PDCD5, ATP5MC3, TES, TM4SF1, THSD4, RNF13, RALY, LITAF, SYDE1, ASAH1, EPC1, CCDC47, CFLAR, CXADR, NABP1, SEC62, NAP1L4, PRKAR2A, SPG7, MLLT6, GALNT2, HNRNPC, HNRNPA2B1, DNAJB9, CBL, TSEN54, SLC41A3, LRBA, SLC16A1, SLC5A3, CD109, XIAP, TMEM41A, STX12, MYLK, WNK1, SEMA3F, PXK, CAVIN1, SERPINA1, CYB5A, ZBTB38, EIF5, PPIG, KHSRP, PPP4R3A, SUPT20H, RBFOX2, CLN3, ITPK1, SPARC, RUBCN, ATP6V0E1, LRCH4, COL6A2, CD47, PYM1, EGR1, PTGFRN, HGH1, CHD1L, MAPKAP1, SLC66A1, RBCK1, SCAMP2, C1orf116, EPRS1, AKAP12, SRP72, AAK1, FAS, PDCD6IP, YAP1, SNRNP70, PLAUR, ANAPC16, DAB2, AZGP1, G3BP2, UBE2H, SCARB1, FBXO31, KAT6A, BTG1, SLC6A17, SLC35D1, GLT8D2, BMPR2, TTLL12, MAP1LC3A, TRAFD1, TTC3, OGA, PRDM2, BAG6, MIEF1, HAPSTR1, CBFA2T2, KDELR1, ZNF83, PREP, HR, TAOK2, RANGAP1, TNFRSF1A, LAPTM4B, ZBTB4, HTT, SDF4, RUNX1, GM2A, SFN, NUS1, TFAP2A, GSE1, AGPAT2, GAK, DAZAP1, MYO1E, RPS6KA2, MEF2D, CHURC1, ACTG1, MAN2C1, CORO1C, SAV1, LUZP1, PYCR2, FRMD6, FXYD5, CLDN1, LRRFIP2, CYP2D6, PTGR1, LMF2, CUL3, GHITM, NF1, ATRN, MAGI1, MLEC, PACS1, AFF1, CEBPG, KRCC1, ADARB1, CLINT1, CTIF, MVK, SIRPA, KLK4, XPO6, EEF2, DARS1, CTSD, RTF2, COL4A1, IGSF3, UNC93B1, TNPO1, GLMP, SH3RF2, SMAD5, HPS4, NUDCD3, RIOK3, GSPT1, SAMD14, AK2, TOX4, CALD1, EPAS1, LAD1, GYG1, PRKAR1A, TNFRSF21, SLC23A2, CYFIP1, KIRREL1, PELI1, ZFP90, PARVA, GADD45B, ATP2B1, BIRC6, CIZ1, RPAP2, DDX42, ITGB6, RHBDD1, CAMK2B, PI4KB, ZBTB44, TMEM222, TOR3A, EIF2S2, IGF1R, PPIC, PRMT2, GPBP1L1, TNFRSF10B, RAD1, SNRNP27, COL12A1, SH3KBP1, CYB5R3, COPS8, ARFGEF1, FEZ2, JMJD1C, DHCR7, KPNA1, ARHGAP5, UBE2D3, ICOSLG, CTSB, RPRD1A, CDK12, EIF5B, AXL, SLC39A13, U2AF2, ANXA1, TMEM132A, DDX31, OS9, CEP164, PHYKPL, SGSM2, PHC2, SORT1, ADD3, SOX9, RSRP1, EIF4EBP2, TRAPPC2L, TOR1A, GSN, PAK4, GAS6, LAMC1, GRHPR, VCAN, ZC3H7B, TNRC6A, SLC15A4, IP6K2, SERTAD2, DICER1, HOMER3, CAMTA1, ZNF281, RBM5, NCR2, ARL8B, ATP5F1C, JRK, STK36, PPP1R12A, CCN1, PDIA3, TMEM107, HMGN4, CTTN, ECPAS, DNAJB6, FGFR2, ARTN, PDLIM7, HADHA, MED19, NDFIP2, PPIF, DCBLD1, SBNO2, TMTC3, VEGFA, CDC42BPA, SLC7A8, CDH4, SLC52A2, BTF3, TRA2B, LIMK2, RPS16, GIGYF2, MPZL2, ADAM15, INTS10, IDS, CCT6A, U2SURP, CLIP4, FGD2, PTCRA, ITM2B, MBP, GALE, LSP1, TRIR, TRAPPC9, GFPT1, MTX3, SLC25A36, GLS, PALLD, RDH13, IGL, AK1, SETX, F11R, ACTN4, RBMX, CDK3, CD24, DAPP1, ESRP2, IGF2BP2, PSEN1, PHLDB1, SMARCD1, INTS15, EMC1, QKI, MET, TBX19, MPZL1, MKNK2, APP, CARD10, ZNF598, CD58, CHD7, DAZAP2, MTHFR, VPS35, KIAA2013, RHPN1, ABHD11, ELL2, PPTC7, FXYD3, RICTOR, TMEM87A, UBR2, SEC31A, KLF10, CD99, COL27A1, GOLGA4, KRT17, DSG3, MPHOSPH8, SAR1B, DDX21, KMT2A, ADNP, AJUBA, TMEM161A, SNX5, HTATIP2, AIF1, LGI4, MTF1, FBXO21, WSB1, GRK6, LSM14A, TMEM43, SET, GPATCH8, NADK, LYPLA1, SCNN1A, WDR77, ATOSB, SLC43A3, PITPNA, HSP90B1, TM2D3, ATP11B, VAV2, FLNA, IHH, IVNS1ABP, PPP1R15A, ECHDC1, COL4A6, MBNL2, UBE2R2, SNU13, MTO1, DCTN1, CRK, RNPS1, LURAP1L, TM9SF1, LYAR, DNAJC16, TIMP2, WWC3, DOCK5, FOSL2, LRP1, RALBP1, POFUT2, U2AF1, TEX261, NNMT, BABAM2, ERLEC1, COPS7B, CMTM4, FOXP1, TSPAN14, EPHB3, MAP3K20, ESYT1, ARL4C, ACTN1, MYO5A, CABIN1, GATAD2A, MICAL3, PHF20, ZNF106, SNX24, GSTO1, SNX6, CISH, NAP1L1, EIF4G1, CAST, TRIO, DMPK, EFEMP1, DDOST, ABCC3, PTPN2, STARD10, TMEM37, SMARCB1, DYNC1H1, PKM, SRRM2, UQCRC2, SH2B1, CSDE1, SON, KIF1B, YIPF6, PLEKHA1, GORASP2, IGF2R, DCTD, AHNAK, LIMS1, HEMK1, ATN1, SSH3, TMPRSS2, PABPN1, EIF2B4, CPSF1, B2M, POLR2C, SHB, NCK1, DYNLRB1, PSAT1, CD6, WDTC1, KLHDC3, SRSF1, LTB4R, CBX6, FAR1, UBE2D2, TENT2, CSNK1A1, SMARCA4, SAE1, ARID1A, ANAPC4, NIPSNAP1, BRD4, CCNI, SSBP2, UBA2, JTB, SLC29A1, EFCAB14, FERMT1, ZCCHC17, SRSF2, SBF1, RAB2A, FBXO42, CSNK1G2, ZBTB43, IRS2, TOMM70, PIGL, CTSC, LRRK1, ILF3, YARS1, FKBP15, UVSSA, MTMR11, RUVBL2, LATS2, TNFAIP3, SH3GLB2, SUB1, RBM39, CORO1B, RNF126, RER1, CYGB, ATP6AP2, SPTBN4, ZFAND3, MALSU1, DBF4B, MYADM, COL5A2, MRPL9, OSBPL3, NOP53, WDFY3, MAML2, STK24, TACC1, CD164, LAMA1, AGAP3, MUC1, COL7A1, PRRC2A, TOP1, LPIN1, GOLGA3, ITGB4, ROCK2, TP53, UQCRB, KCTD13, RIPOR1, SPTBN1, SRRT, GLUL, STX16, SEC63, SIPA1L1, ZBTB17, ADAP1, NFATC2IP, FLNB, DSG2, TBXA2R, NONO, ALS2CL, PAXBP1, IGFBP3, PLEKHG5, RAP1GDS1, SLC4A7, CYP51A1, MKI67, TMX4, KIAA0319L, EFNB2, WDR45, CMIP, ANKRD17, MSRA, ERLIN1, SEC23B, WTAP, ADAMTS5, USP4, ANGEL1, ADCY9, CTDSP2, SSR1, GGA1, TNRC6B, ICMT, RFX5, YIPF5, UBE2L3, BCAP29, ACIN1, SULF2, LARP4, HNRNPL, SLC1A4, SPTLC2, CDCP1, DEGS1, PCMT1, MIB1, VDAC1, IL13RA1, HIP1R, NKIRAS2, NDUFB8, PNN, THBS1, PGLS, RANBP2, HACD2, SLC25A28, PDE1C, TAX1BP3, CDV3, LARP4B, CSRNP2, AP1G1, PDCD6, ARHGAP35, AP2B1, PLXNA2, NTRK3, ANKIB1, NQO1, TCF3, SSH1, PRKDC, ATP5PD, MMP14, SRGAP3, SDC1, CAT, CALM2, SORBS1, N4BP1, APOE, DNM1L, FASTK, ZDHHC5, EZR, HNRNPUL2, KCNIP3, PIGO, SRPK1, RAB10, HLA-C, SGCB, DR1, C6orf62, NR3C1, ITGB5, TFRC, TNFRSF10A, POLR1D, TRIM33, HNRNPH3, PSME3IP1, TRPC4, APLP2, HSD17B14, BMP1, AKR1C1, MR1, MYO1C, TBCB, CYP1B1, GTPBP1, SNX19, FUBP1, PNMA3, TOM1L2, AP2A2, TAGLN, GLYR1, KDM4B, UXS1, KCTD12, YY1, KDM2A, FAF1, MXRA7, UPF3A, REXO2, ETV6, IDE, IGFBP4, YIF1B, APH1A, TPP1, EMP1, SH3D19, UBAP2, MCC, EZH1, PTP4A2, HNRNPK, MAP1LC3B, LAMC2, EWSR1, RAB5C, PTBP1, YWHAZ, PURA, PDP1, RCN2, BICD1, PDIA4, TCOF1, NFE2L1, CLIP1, CNPY2, GOPC, TMX1, RRAGC, ATP6V0C, SPOCK2, ENDOD1, RASEF, TMEM41B, NOLC1, METRN, SERPINE1, MYDGF, SHROOM1, CMTM3, TASOR, IWS1, ZFP36L1, SH3TC1, PBX1, LRPPRC, IRF5, METAP2, CDK10, LAMB1, CBX4, DSC2, YPEL5, FXR1, ASXL1, PSMD1, RHOA, PDGFC, FLRT3, WWC1, WDR1, FBXL18, POU2F2, MCCC1, GART, CDH11, FST, CDC50A, MED23, RARRES1, TBC1D9B, ATP13A3, SORBS3, GPM6B, KLF6, ZNF146, PMEPA1, MTHFD1L, SCUBE1, UFL1, LUC7L2, ACSL3, WASHC4, ITGB1, MRPS18B, G6PC3, ALDOA, ZFR, EML3, TAX1BP1, CFB, PON2, TINF2, EIF1AX, FNDC3B, IL6ST, PDHA1, MRPL41, RBPMS, HNRNPU, DIMT1, TCP11L1, DLG1, BBX, MBTPS1, SRSF3, SMTN, ZBTB7A, DNAAF9, DCAF8, SH3GLB1, ARVCF, SPG11, SGPP1, HIPK2, GFUS, DGCR2, ANXA2, LGALSL, DNAJC10, EGFR, SPOP, WDR33, HNRNPUL1, THOC2, HNRNPM, H3-3B, KLHL9, S100A11, TMC6, TIA1, DMWD, CSNK1E, HNRNPDL, PBX2, KCNJ5, SFPQ, RHOD, SERPINB13, CAMSAP2, USP21, HRH3, LRRFIP1, NPEPPS, CAP1, PLOD2, UFM1, ZNF410, MIER2, KCTD10, NIPBL, HMG20B, AGTRAP, PAWR, R3HDM4, NUTM1, SFT2D1, FAM162A, TTC7A, CDK5RAP2, ARPC4, LEPROTL1, NEDD4L, FN1, GNAQ, PSMD10, ZNF444, NAA38, PAFAH1B1, TNFRSF25, DIAPH1, CD74, CANT1, SLC30A7, GPAA1, SERBP1, CAPZB, FAM120A, ABI1, KRT10, ATG13, WIZ, CDC42EP3, CSNK2A1, EMC8, NDRG1, IKBKG, STC2, DBNDD2, LAMP2, PEA15, ERMP1, LTBP4, RGS12, AP2S1, ESYT2, TTC17, CABP4, AKAP13, ID4, UBE2G2, ANXA4, FNBP4, KLC1, RNASET2, GOLT1B, TMEM50A, OTUB1, DNAJC1, GOLGA2, TMEM234, TARDBP, MAP4, DNAJA3, SLC6A8, CMTM6, LDB1, HNRNPA0, PEBP1, TEX264, SEMA6A, PLEC, MTMR3, FBLN1, ANXA7, MCL1, HYPK, LRRC43, CNOT7, LSM4, PHLDA1, SCAF11, MRPS22, MACROH2A1, ARIH1, SLC39A3, STIP1, ABCE1, TCTN3, POLR1C, MKNK1, ELAVL1, GANAB, TRABD, HNRNPR, SIN3B, C6orf89, MTA1, CCNY, SRSF5, MTMR1, WWOX, PDPK1, PIK3C2A, LTBP3, SLC2A4RG, GGNBP2, XDH, LOXL2, TRIM8, STAT5B, SUFU, TXNIP, SMIM7, RAB4B, NAV1, TRPS1, SSR3, DGCR8, GNA12, NPRL3, RAB34, UBTF, NIPAL3, RAB5A, CDH1, PXDN, RPUSD3, UBE2Z, UGGT1, NR2F6, PSMB4, SULT1A1, CAPRIN1, GNAO1, ANK3, GATAD1, RIMKLB, TMCO1, IDH3B, RABGGTB, NEMF, DUSP22, HADH, VPS13A, LRRC8A, PARD3, CD59, RETREG2, RAB11FIP3, BTN2A1, FOXO3, TNIP2, TXN2, SCRN2, SCARB2, SH3PXD2A, CCDC93, GOLGB1, NDUFB10, YTHDF2, GRB2, OTUD7B, B3GNT2, EXT1, RHBDD2, NSFL1C, TMEM168, MGAT2, TMEM39A, BAIAP2L1, CKAP5, SEL1L, ACTR2, PHF20L1, OGFOD1, MPRIP, IPO5, ACSL1, POLDIP2, RUFY3, LPAR2, NXPH3, NUDC, ANKRD28, FSTL3, TNK2, PARP2, FTSJ1, DCAF7, ABI2, F2R, SLC7A11, CDKN3, CCDC92, ACTR1B, EPPK1, CSNK1G3, SF3B1, NUCB1, H2AX, DNAJB12, RC3H2, SCAMP1, ADNP2, USB1, KLF16, MKKS, SUGT1, ANKLE2, TM7SF3, SNCA, RNF123, COPB1, GTF3C4, USP33, SELENOW, EI24, DBI, ZNF664, PRPF40A, TBC1D2B, NKTR, DDX17, AFF4, WIPF2, COL8A2, TP63, AASDH, TRA2A, DHX36, DENR, RAI1, RBM10, RPL22, SOX4, NT5E, ETS1, RAB27A, CBS, ATAD3A, SP1, PITPNB, SFSWAP, UGCG, PTGS2, AGRN, SURF4, KCTD15, TRAPPC3, TUSC3, PCBP2, TRIM25, FAM222B, RAP1A, NCOA1, WIPI2, APTX, ITGA6, SUGP2, PRR14, GSS, ESPN, SMARCE1, WWP2, LIMA1, SLC25A11, WEE1, MAPKAPK2, TPCN2, TAP2, BCL2L11, FRMD4B, TNFSF10, MYCBP2, ECHDC2, TRAK1, UBE2N, B4GALT5, TMEM9, ARF4, CHI3L1, CAV2, PTEN, COQ9, TM2D1, IL1B, HLA-G, MFAP5, RO60, IPO7, MARK4, SMDT1, MRPL30, MAP2K7, SVEP1, SEMA4C, JAK1, SRD5A1, AGGF1, MYL6, ZMYM4, DCAKD, AKAP1, USP36, ESD, VEZT, MGST1, PIP5K1A, CLCA2, PGAP6, PPP2R2A, TNK1, MAPK1IP1L, BIN3, KPNA3, MRPL51, PTPRF, AKR1C2, ING4, STRADA, CD46, ERBIN, KDM3B, TMED5, HDAC6, CDC42EP4, SDC2, NFIC, NPAS2, VAMP3, CLN6, MORC2, ZCWPW1, CHD4, ATXN7, AHCYL1, EXD2, BPTF, SLC44A1, PUM1, AKTIP, AP1M1, G3BP1, KPNA4, S100A10, FBXW2, RASSF7, GRPEL1, HIGD1A, JPT2, TSEN15, KIAA1217, SRPRB, CA12, ABCA1, PLCD3, OSBP, OTUD5, PDLIM4, COL6A1, DDR1, TMEM259, SF3A1, BRD1, PARP10, FYRD1, MAN2A1, DXO, ASAP3, ATP2B4, PLPP5, SLC20A2, PDCD4, P4HA2, MIMS2, AQP2, CEP170, SQLE, BHLHE40, PHF23, SKAP2, AGO2, RTN4, WDR48, SPTAN1, NET1, C1RL, POGLUT1, SKIC8, RASAL2, KDELR3, UBALD2, ACAP2, HNRNPD, SESN2, DCBLD2, NFIA, MED13, SNAPC4, WDR41, TCF7L2, LMAN1, FBLIM1, BICD2, ANKRD10, AXIN1, ZNF655, MBD4, SENP6, EHD2, RABGAP1, FLOT1, AP1M2, RBBP6, NIBAN2, ERLIN2, TMEM127, PPFIA1, MYO1B, ST13, BNIP3L, PNISR, PTK2, BCAR3, VOPP1, PIGQ, NACA, APOC1, ARPC2, GTF3C2, RNF114, WDR74, HSPA13, LAMTOR5, RAD21, ABLIM1, TMEM204, MICALL1, CAMKK2, SRCAP, PKD1, NOL6, KIDINS220, LUC7L3, NF2, GALNT1, HIC2, SLC2A9, GALNT10, TMEM165, JAG1, CHFR, SLC12A2, MACF1, KMT2C, ZBTB7B, KDM6B, CNPPD1, SND1, SLC9D1, COBLL1, PTGS1, TMEM87B, DBN1, PPP1CB, PRSS23, MAX, RPL13A, CTNND1, PLXNA1, NOTCH1, HFE, RAE1, RRM1, MMP28, TREX1, RPN2, DLL1, PBRM1, POLR2J2, SEC11A, PRRC2C, ACTR3, MED16, RRBP1, ELOVL1, LUC7L, SLC39A14, OSBPL10, CTNNB1, ESRRA, MAST2, GLUD1, VPS13B, STOML1, ARID4B, SFTPC, MARK3, CDK16, EPHA4, EIF3B, YWHAE, TAF2, PPDPF, AMFR, SLC33A1, MKS1, PRNP, RAN, SUPT6H, ZNF93, ZNF451, LZTS2, HBEGF, LPCAT2, NDFIP1, SLC35F6, UBE2G1, TRIM44, GABBR1, SULT1A2, ANKRD11, BTF3L4, MYH14, PAIP2, RANBP3, RUFY1, RAB14, FBXO7, ARHGDIA, RRP1B, OAZ2, NCOA5, SLC7A1, SHMT2, TPGS2, FADS1, NRP2, NFIB, N4BP2L2, ACP1, PRPF38B, STK4, GSK3A, EPHB4, PCGF1, SMAD2, HEG1, SPEN, IFT43, ZRSR2, TMEM129, PLPPR2, PGS1, TIMM10B, KANK1, MORF4L1, FUT6, ARAP1, TMED9, FKBP5, GID8, STK11, ETF1, TPM1, ZNF419, NFKBIZ, CALR, CLTB, TNPO2, ZNF133, CXXC5, B4GALT1, DYNC2I2, NETO2, EXT2, RPL28, LANCL1, CLIC4, CARS1, USP31, USP7, HSP90AB1, GOLGA7, NCOR1, C1QBP, CPD, GRB10, TMBIM6, ANKFY1, CLCN3, PPM1F, AIG1, GABARAPL1, HLA-F, TCEA1, NLRP1, WHR1, CCDC80, GPATCH4, UBXN4, ADSL, IRF6, PDLIM5, HSPA9, ABHD16A, MGAT4B, FNTA, CCND2, ITGB8, ADAM9, STYXL1, WLS, SNX27, SRSF4, DUSP6, OCIAD1, ACLY, B4GALT7, CLYBL, ABCG1, BEST1, CYBRD1, PLA2G6, EPM2AIP1, MARCKS, EIF5A, TRPM7, SH3BGRL, PRSS12, PCNP, PTP4A1, DNAJB1, SAMD4B, RBM17, SAT1, MED25, CDYL, CTNNA1, CSE1L, CHMP6, PRKAB2, KMT5A, RNF7, COPZ1, NCOR2, NOAZFP, MICAL2, ARF3, ADH5, STIM2, STAT3, HMGCR, IQGAP1, RPL4, IDI1, EDF1, PROM2, MED13L, CMPK1, SF3A2, FADS3, MDM4, YME1L1, HNRNPA3, MAP7, HNRNPH1, PPP1R10, CXCL8, MBD1, CD44, ARFGAP1, EPS8L1, GRN, RYK, NOTCH2, OGT, FBRS, ZNF12, HM13, ALKBH5, PC, CCDC8, HMGXB4, TUSC2, NBL1, BTG2, ATP2C1, CTBP1, HLA-E, BCL2L13, LTBP1, ARHGEF2, PICALM, ADD1, PTGDS, TEAD2, ZKSCAN1, ICAM1, COL1A1, MESD, NIPAL2, CLU, GNG12, SLC39A6, CCNG2, SCUBE3, EP400, LDLR, NADSYN1, SERINC3, PWP1, MED28, GNS, REEP5, TRIM29, SRSF8, MTDH, MYO9B, SIGMAR1, STAT6, YWHAB, RBM25, RSPRY1, MAU2, RAB18, ALDH3A2, ABCC1, BUB3, TMEM245, HYCC1, SLC25A35, RAC1, EIF4A1, SIRT6, NELFCD, BSDC1, HAX1, TMED7, SPPL2B, NEO1, PHPT1, ZNF638, RELA, LNPEP, MFF, HMOX2, CEP350, SEMA6B, ALDH3B1, CDS1, ETS2, HDGFL3, SLC11A2, MYOF, OSMR, SLC35E1, MMP25, GNAI3, ARHGEF7, UBAP2L, SLC35H1, BCLAF1, TRAM1, CTBP2, MAPK8IP3, PBXIP1, KLF5, MLXIP, FSCN1, GPR107, SCD5, SHC1, TJAP1, INHBA, RARA, CKAP4, RPL17, DYNC1LI2, TPM4, SLC44A2, BNC1, LARP1, PSMB2, PPP6C, OBP2A, SAR1A, TGOLN2, NMD3, ZMYM6, MCAM, POLR2E, STAU2, COX4I1, GET4, NFAT5, SS18, DESI2, SEC23A, FZD7, PGRMC1, CALU, UTP4, PAPOLG, SNX3, FKBP8, RAB43, EMP2, FBXO9, LTBP2, AQP3, CRIM1, RHOT2, FBXW7, DCTN5, ATP2A2, CDKN2A, DSC3, ULBP2, CNIH4, BLVRA, PLAU, BCAM, PFDN5, FAM3A, ZFP36L2, ECE1, TAOK3, IQCB1, CREB3L2, PERP, SAFB2, SPEG, TMEM167A, PPP3CA, HIVEP3, TMED2, ATG4B, BAZ1A, TTLL4, KLK7, EXOSC7, DDX3X, CASR, ACAA2, CASP1, C11orf58, SLC22A23, PRKRIP1, MBNL1, PCYT1A, GNAS, KPNB1, CNTROB, MESP1, CAPN15, RTEL1, TAF1D, FAHD2A, SEC61A1, FRYL, LRP11, MAST4, PLXNA3, NFIX, FAF2, MDGA1, SYPL1, NOP56, FARSA, TUBB, PLEKHA5, FZR1, ARF1, PVR, MED12, INKA2, SPINT1, GPR153, PPP2R5B, F2RL1, DDAH2, CALM1, ADAMTS1, VPS13D, CYB561, CACFD1, PKP3, PAM, DHX15, PPP6R3, MAP3K7, TPD52L1, URI1, UBA6, PAPOLA, INO80, SREK1, XPO7, SLC25A37, XRCC5, CXCL14, MELTF, MTUS1, LAMP1, HACL2, SCARA3, MED8, COL4A2, GRK2, FGFR1, CCT2, SFRP1, SDK2, LTAP1, CD2BP2, TRIOBP, ZC3H15, ZMYND8, SOWAHC, ENAH, BACE2, SRA1, HSPH1, SRPK2, VAMP2, EXOSC4, CXXC1, CC2D1A, PSMA1, TBC1D22A, EPN1, PNPLA8, INTS11, HACD3, COX5B, CLPTM1, TGFBR1, MZF1, TNS4, DVL3, STAU1, HSPA5, ARHGEF1, CDK6, RAD23B, PLXNB1, ANTXR1, MAPKAPK3, P4HB, HPX, PSME4, KDM5B, CD55, DERL1, CIRBP, MTMR2, FEM1B, JARID2, DAXX, SREBF2, ZNRF1, EXOC6B, HSPD1, PPME1, KRTAP4-7, NUFIP2, PRKD2, FARP1, TGFB2, DKC1, SYNE2, MID1, IFI16, CRTAP, GIT1, HSP90AA1, DPP9, GPC1, KIF5B, ZZZ3, ALCAM, CDS2, PARP6, MEAK7, ZRANB1, TKT, ERO1A, ZC3H13, SMARCC1, RNF19B, RALA, PLK3, GTF3C1, MRM2, JPT1, SCAND1, GPR137, IDH1, SNRPA1, FLYWCH1, GAPVD1, IFRD1, KHDRBS1, RARG, XPNPEP1, MAP3K4, CCNL1, CNOT6, ESRP1, RNF213, MAN1B1, PPP4R3B

Column: 1471-2105-11-108-S5.TXT--Unnamed_1
Caption: (down) group (see examples of SplicerAV output in additional files 1, 2, 3, 4, **5**)  Additional file 5Tab delimited SplicerAV output of MYC vs. GFP over-expression  Click here for file
Genes (1959): TIMP3, RAB10, SHROOM1, AP2A2, ACSL1, CDC16, GIT1, MACF1, ZBTB43, HMGN4, TAOK2, GOLT1B, CD58, ATP6V1H, VPS37C, SLC25A35, AHCYL1, SUPT20H, NDFIP2, GALE, TRIO, CSNK2A1, POSTN, CNOT7, KDELR1, CEP350, SNRPA1, TMEM33, AIG1, COL12A1, PIP5K1A, SGSM3, SLC7A1, TMEM222, SAE1, SEMA6A, QKI, FLNA, NTRK3, OGFOD1, AP1G1, PGAP6, SMDT1, PROM2, RBMS3, UBE2D2, ZZZ3, CTDSP2, SHB, PPME1, RAC1, SDK2, CD164, MKS1, CAPRIN1, FEM1B, ESPN, SULF2, TIMM8B, MRPL42, HLA-E, TRAM2, SIGMAR1, CMTM3, PDCD6, MYADM, RPUSD3, E2F4, ATP5MC3, GSK3A, TMEM107, VPS13A, MESD, ZRSR2, YAP1, RABGAP1, HNRNPM, PLOD2, LRRC43, CLN3, GSE1, RTKN, GAPVD1, GABBR1, SKAP2, PITPNB, WDFY3, STRADA, UGCG, GSTO1, IRS2, ABCC1, PLAUR, SLC41A3, ANK3, IGSF3, RHBDD1, JTB, UBE2D3, ST14, NOAZFP, CARD10, COPS7B, INTS10, TAX1BP1, GPR137, CTSB, SFT2D1, RNASET2, GATAD2A, PPP2R2A, FXR1, LITAF, ULBP2, EMC1, MACROH2A1, ADNP2, STIM2, UBR2, DDR1, SMIM7, BRD1, DNAJA4, ARPC2, MAP4, TCF3, BAG6, CTIF, TBC1D5, PDPK1, NAV2, HNRNPA3, TIMM10B, CD109, PPTC7, CD59, KPNB1, NDRG1, RNF19B, USP21, SFSWAP, MELTF, SAT1, ETV6, MBNL1, TOR3A, SLC25A29, F11R, BTG2, ZMYM4, DYNC1H1, MKNK1, PBX2, NFIA, UBAP2, SLC9D1, ERMP1, SIN3B, LIMS1, PABPN1, YIPF5, IQCB1, PKM, KIAA1217, COL4A1, TMBIM6, POLR2E, TSEN15, NCBP2, SERTAD2, NIPAL2, SPTBN4, FNBP4, DDOST, PLPP5, COPZ1, ADAMTS1, C11orf58, S100A11, R3HDM4, IDI1, SH3D19, SCRN2, PAPOLG, SRPK1, H3-3B, FYCO1, KCNJ5, UBA6, DSC2, PAIP2, CD2BP2, MGAT2, PPP1R15A, ZBTB7B, ZBTB44, ADAM15, GTF3C2, UBE2N, RTL10, BABAM2, SURF4, CEP170, TOP1, URI1, COL8A2, SEC62, EPHB3, GALNT2, SRSF8, C1orf116, TARDBP, HAPSTR1, B3GNT2, GORASP2, FST, CD55, ADD1, VPS35, MRM2, RAP1A, DNAJB12, FASTK, PAFAH1B1, SEC61A1, USP7, PPIC, PCYT1A, PTGS2, GPR107, TMEM165, SLC44A2, RPAP2, GANAB, CEP164, SOX4, EXT2, KLHDC4, IFRD1, MBTPS1, PDK1, SLC19A1, MAPKAPK3, STAT5B, PDHA1, CISH, CAP1, FEZ2, OTUD7B, LDLRAD4, HRH3, RPL17, ITGB8, SLC6A17, RNF123, GDE1, ARID1A, UVSSA, WDR1, VAV2, R3HDM2, KLK4, LARP4, RAB4B, PHLDA1, NUCB1, TNIP2, PTP4A1, NAV1, MPZL1, RHOD, RASAL2, TNFRSF21, ZC3H13, CDCP1, GNAQ, ELAVL1, PHF23, MMP14, ABI1, PSMB4, TRIOBP, CMPK1, BMPR2, PREP, CDK12, SUPT4H1, WEE1, ANAPC4, SLC35F6, DYNC1LI2, AGRN, RAP1GDS1, IGFBP3, MCAM, NIPAL3, MAST4, CLCF1, KDELR3, SNX19, KIAA2013, KCTD15, AKAP13, C6orf62, RC3H2, FADS3, EIF2B4, SVEP1, TMEM43, ADGRL1, BCL11A, ATP13A3, RBM25, FERMT1, SPOCK2, DDX21, CTTN, MTMR1, PAK4, HBEGF, UBAP2L, TMEM37, SDAD1, RHPN1, SLC5A3, GRPEL1, ARID4B, CTNND1, NADK, SAFB2, RAB43, NETO2, ACTG1, RPS6KA2, PTCD3, PRNP, MMP25, RANBP3, PARG, FBLN1, VPS13D, DYNC2I2, ZFR, MCCC1, DXO, TES, ERLIN1, DPP9, BTG1, OCIAD1, AGAP3, DUSP22, SPEG, PPP2R5B, CEBPG, HSP90AB1, ATG4B, KRTAP4-7, BICD2, ARF4, SLC12A8, HPX, CAMKK2, CDK5RAP2, ZC3H7B, TAGLN, FADS1, TCOF1, FAM162A, STK4, DNAJC1, KCTD12, CABIN1, ATP5IF1, ENAH, RELA, RPS6, UQCRC2, SPG7, IRF5, SCD5, GRK2, DGCR2, AHNAK2, PSME4, THBS1, PAWR, SBF1, PMEPA1, MFAP5, FLRT3, SPG11, PPP1CB, MED28, LRRFIP2, F2R, YWHAQ, KLC1, SCAF11, TCP11L1, ABHD11, EIF2S2, MAN2C1, PTPN2, GADD45B, ZNF12, PLCD3, SMAD5, RPL28, RASSF7, PPP4R3A, SLC39A13, TSEN54, CTNNA1, PHC2, WDR77, SFTPC, KANK1, PRPF40A, GNAS, N4BP1, CXADR, MCRIP2, BRD4, MTX3, WAC, MYL6, GRHPR, ADH5, KPNA3, LDB1, SLC25A36, SLC2A9, PI4KB, ANTXR1, U2SURP, MRPL2, TAF15, AIF1, FOXO3, LGALSL, RBMX, RAB2A, GNG12, SF3A1, USP36, ECHDC2, IGFBP4, EDF1, TCEA1, SRA1, CDS1, WASHC4, RNF126, RAE1, ITGB4, SDC1, SENP6, EFEMP1, MAP1LC3B, CSNK1A1, MLXIP, MLEC, RAB5C, LRPPRC, JPT1, EXOSC4, WLS, CKAP4, NAA38, REEP5, NOL6, CFAP410, SLC12A2, ARHGEF2, CD74, FRMD6, DYNLRB1, FYRD1, DNM1L, SNAPC4, NAA25, COL27A1, DSG2, CD6, TMEM129, FAR1, TBC1D22A, MID1, UFM1, TLE1, C6orf89, ADNP, PNISR, ABCA1, MKNK2, SSBP2, CAPZB, TSPAN31, PIK3C2A, MR1, DAPP1, OTUB1, CYFIP1, CCDC80, AK8, ARF3, VDAC1, TTLL4, PTPRF, SFN, TM9SF1, AXIN1, SERPINB13, SSH1, SPTAN1, INTS15, BTF3, MORC2, TNFSF10, PC, GRB2, HNRNPH3, PPFIA1, ZNRF1, CDC42BPA, KLF16, DAAM1, ACSL3, CDK16, MAX, STOML1, WFS1, RO60, SLC44A1, COX5B, UBE2L3, ALKBH5, HIPK2, PRMT2, MYO1B, RBM10, PDLIM5, SHC1, TRIR, HSPA5, DDX17, MET, FNTA, FZR1, MYO6, CCN1, ZDHHC5, LIMA1, STX12, NPEPPS, CD47, OAZ2, STX16, PYM1, SEMA4C, PLXNA3, SLC35E1, TM2D1, RPS16, LPCAT2, HMGCR, CCT2, FAF1, BUB3, CHI3L1, TMED2, PHF20, FBXO9, NUFIP2, SCARB1, PEA15, MYO1C, TPM4, PTGS1, HSPH1, KRT17, PNN, DLL1, TPD52L1, ERO1A, CYB561, MRPL9, FOSL2, ZNF664, IWS1, GGNBP2, INKA2, IL13RA1, PRR14, SEC22C, MRPL43, ATP6V0C, SERBP1, MYO9B, RCN2, NUDC, MPRIP, WWC3, CDH1, CCNY, LTBP2, ARPC4, NF2, KLHDC3, FKBP11, TXN2, UBE2G1, YTHDF2, SFRP1, PAPOLA, MAP7, PRKD2, ANKRD28, XPO7, LMAN1, RPN2, EXOC6B, SSH3, CYBRD1, RAB27A, TAF1D, ZNF133, GET4, HIP1R, SHMT2, RHOA, CALR, LYAR, TBXA2R, MESP1, POLR2C, PRDM2, SYNCRIP, HSP90AA1, RASEF, NUP42, HACD3, EPHB4, OSMR, POLR1C, CRK, ZBTB38, PRKRIP1, ACTR2, NRG1, IHH, NIPSNAP1, PLEKHA5, SFPQ, EFNB2, STK11, XRCC5, CALD1, PLA2G4B, VEGFA, BAIAP2L1, B4GALT5, B4GALT7, DESI2, SKIC8, NXPH3, SMARCD1, VOPP1, ANKLE2, KRCC1, HM13, BHLHE40, PCMT1, HYCC1, DST, TPM1, SMPDL3B, ENDOD1, CANT1, ATP6V1D, GOLGB1, CCT6A, GPM6B, ITGAV, ETF1, SRCAP, HMG20B, KIRREL1, RUVBL2, FLRT2, OS9, CHMP6, TMTC3, ANP32B, ARHGAP5, OGA, SERPINA1, RAI1, SLC25A11, TASOR, NFIC, GFUS, MAPKAP1, THADA, EXD2, TMEM41A, SEMA6B, SPPL2B, HSP90B1, RGS12, ATRN, ANXA7, SBNO2, UBXN4, FSCN1, EPN1, SNX5, TMEM168, PRKCSH, LARP1, ADPGK, BCAP29, CYP2D6, RRBP1, DOCK5, TRIM25, EMC8, RPL22, ARHGAP9, PXDN, EMP2, FXYD5, AKAP12, HLA-F, SSR1, LRRFIP1, BLVRA, ING4, EML3, N4BP2L2, TSPAN14, ARHGDIA, BTN2A1, POLR1D, SLC35D1, NMD3, YARS1, ANAPC16, HMGXB4, SLC25A28, KAT6A, PLXNB1, UBE2H, PRSS12, SH3PXD2A, DSG3, PLEKHG5, C1QBP, ITGB1, POGLUT1, UBE2Z, SLC33A1, ZKSCAN1, DIMT1, MCC, PCBP2, KLK7, NFATC2IP, RAD21, PER1, POU2F2, FBXW2, PTP4A2, ZNF419, PIGL, TRAM1, ICOSLG, SEC23B, ADCY9, COBLL1, SCAMP2, TMEM132A, CHURC1, HACD2, WDR59, NDUFB8, HNRNPK, CNOT6, GLS, U2AF2, EPM2AIP1, APH1A, OTUD5, ARIH1, YWHAB, YME1L1, LYPLA1, LAMB1, CYB5R3, P4HA2, NUDCD3, LARP4B, STAT3, VCAN, SAR1A, AP1M1, DBI, FUBP1, PURA, KIF5B, TRABD, GIGYF2, MAPKAPK2, SLC1A4, TM4SF1, HDAC6, ESRRA, ZFP36L2, CXCL8, ARFGEF1, CNTROB, HEG1, NEO1, RFX5, FTSJ1, MYH14, DMWD, RABGGTB, DAB2, RANGAP1, PPM1F, TMED5, LURAP1L, TRIM8, IDE, WIPF2, TNS4, MAP3K20, YWHAZ, ABLIM1, BCL2L13, TRIM44, CALM2, ITGB6, GYG1, BAG1, COL6A2, KIDINS220, SLC30A7, RER1, NONO, TBX19, GTF2H1, INTS5, FKBP15, AGO2, LNPEP, AHNAK, ARF1, UBALD2, DUSP6, LRRC8A, KLHL9, GNB1, GTF3C4, PTGR1, SEC31A, TPCN2, ZMYM6, AFF1, TFRC, NBL1, FLOT1, RNF7, THOC2, MLLT6, SQLE, LIMK2, CRTAP, KCNIP3, WTAP, KMT5A, TIA1, RNPS1, ATP11B, PDIA4, SH3GLB2, ANKIB1, GAK, PPP3CA, ZNF655, GPR153, GTF3C1, ZNF598, CHTOP, ICMT, YIF1B, TSPAN3, VEZT, NFKBIZ, IVNS1ABP, EPHA4, MED13, ASAH1, CCNL1, TNPO1, SOWAHC, IGF2BP2, PSMD10, IQGAP1, PALLD, PTGFRN, DCAF8, AQP2, MGAT4B, CTSD, GGA1, MYCBP2, SLC25A37, ESYT2, NSFL1C, GPATCH4, HEMK1, TNPO2, PPIG, ALDH3A2, HSPA4, GLT8D2, EP400, APOE, GRB10, SREBF2, REXO2, RALY, SUGT1, ZBTB4, CNPY2, SREK1, LMNA, KLF7, TMEM9, BICD1, DNAJA3, FARP1, CLDN1, RIOK3, RUFY3, SERINC3, CCNG2, EIF4EBP2, DDAH2, OGFR, ZNF106, JAK1, CIAPIN1, CLINT1, RNF13, SEC63, SEL1L, ATG13, RAB34, SH3BGRL, HNRNPR, MRPS18B, PUM1, APLP2, NADSYN1, NOTCH1, SLC15A4, LTAP1, HMOX2, GSPT1, HFE, RAN, SLC66A1, TM2D3, SETX, ATP5PD, MGST1, TMEM161A, FBXW7, PARP6, SETD5, GOLGA2, RTN4, SPARC, HIVEP3, KDM2A, CDC42EP3, PDGFC, ZCWPW1, COL6A1, PYCR2, SUB1, AGGF1, RPRD1A, MYDGF, MMP28, PBXIP1, NFAT5, HNRNPUL2, ILF3, SOX9, CBX6, IKBKG, COL7A1, PHPT1, FZD7, TMCO1, SMTN, NCK1, NDFIP1, NIPBL, TMEM87B, ATP2A2, LTBP1, TBC1D9B, IPO5, CAMSAP2, ZNF93, CDH4, CALU, DEGS1, TP63, CUL3, GPATCH8, MRPL51, SNU13, IRF6, CDK3, SON, NCR2, SND1, COQ9, SRSF3, MAN1B1, PDCD6IP, DAZAP2, LSM14A, RSPRY1, ZNF146, SNX27, RSRP1, RAD23B, MAML2, TMEM50A, MBP, MIEF1, PPP4R3B, CBFA2T2, DBNDD2, CORO1C, OTUB2, SEC23A, SCARB2, TOR1A, AFF4, ACTR1A, MAP3K4, RAB11FIP3, GID8, ADGRG1, ADAP1, EIF4G1, EARS2, RETREG2, INHBA, ST13, ITGA6, ERBIN, ADSL, ADAMTS5, SLC39A3, MGA, GALNT1, DLG1, DGCR8, ASAP1, RPL13A, GRN, FRMD4B, FBRS, IDH3B, SDF4, HYPK, U2AF1, SAMD4A, NQO1, CDKN3, ABCE1, IDS, ZNF83, DBN1, ACAP2, FBXO31, ACTN1, CLTB, CPD, MEF2D, CBL, GFPT1, FLNB, ZCCHC17, CYB5A, SERPINE1, DNAJB1, CXCL14, TRPS1, HGH1, LTBP4, MAPK1, NT5E, CSNK1G3, CFB, CC2D1A, DBF4B, CTSC, GLUD1, RUFY1, RARA, NLGN2, MFF, ACLY, BRD7, SUGP2, CCDC47, UTP4, USP31, PLPBP, ASXL1, MEAK7, EIF1AX, TRIM33, EZH1, SCAMP1, EPPK1, PDE1C, CASP1, MED25, SUPT6H, DR1, MALSU1, WWP2, AKR1C2, RTEL1, GM2A, FLYWCH1, NUS1, SRRT, CLCN3, CSNK1G2, NACA, TTLL12, MAP1LC3A, NPAS2, MPHOSPH8, KRT10, SGPP1, RBCK1, PDLIM4, SRSF4, NEDD4L, NOP56, CAMK2B, JARID2, ASAP3, GSTM1, HNRNPU, C11orf24, CCNI, ABCG1, COL4A2, TACC1, MARCKS, HNRNPH1, MTO1, PEX16, MAGI1, RICTOR, ALDH3B1, PSMA1, NOP53, ACTN4, SMAD2, HACL2, GPBP1L1, RANBP2, CASR, HADH, MAP2K2, GSN, MARK3, ACP1, EIF5B, NFIX, FBXO7, ECHDC1, KMT2C, SPEN, JMJD1C, ZNF281, PRKAB2, ANXA4, CARS1, TMEM41B, DERL1, SSU72, UGGT1, RBFOX2, ERRFI1, CSRNP2, OSBPL10, SH2B1, GABARAPL1, MPZL2, EGR1, ACTR1B, ZFP90, TEX264, CLIC4, ALCAM, PKP4, PSEN1, EIF5, SLC16A1, DNAAF9, IFT43, METAP2, LATS2, TCTN3, THSD4, PKP3, TJAP1, TMEM39A, GAS6, CRIM1, KLF5, PIGO, TMEM259, AP1M2, IP6K2, DCTN5, DCBLD2, TP53, CSNK1E, NOP16, MYOF, ZRANB1, TOX4, MED13L, TEX261, VAMP2, UBE2R2, DDX18, TNK1, PDLIM7, P4HB, PLEC, SIRT6, ZNF451, TMEM230, HNRNPUL1, PNPLA8, TOP2A, CYGB, ECE1, CBS, SLC39A14, TRA2A, SLC35H1, IRAK1, KMT2A, GATAD1, SET, GLYR1, LSP1, HSD17B14, RYK, FOXP1, COX4I1, CMIP, ROCK2, PSME3IP1, LMF2, LAMP1, HADHA, EI24, MVK, GLUL, TRIM29, ATP5F1C, GPC1, CSDE1, TCF7L2, SLC2A4RG, LAMC1, PLK3, MAP3K7, TMEM204, CLYBL, ARFGAP1, AZGP1, NUTM1, NFIB, F2RL1, WSB1, LAMTOR5, BNIP3L, GSS, DSC3, SELENOW, AASDH, TUSC2, MDGA1, DHCR7, TBC1D2B, EHD2, TNFAIP3, MICAL2, PI3, SF3B1, MZF1, EIF5A, PDCD4, ITPK1, KPNA4, PPDPF, CDC50A, KHSRP, DCTN1, EPAS1, BSDC1, WDR74, ALDOA, PRPF38B, MRPL4, PDXK, WWOX, SH3KBP1, GHITM, TMED9, ACIN1, BEST1, CAPN15, TPGS2, TMEM167A, CYP1B1, CTDSPL, NAP1L1, PDCD5, GFM1, TNFRSF10B, SLC30A5, MRPS22, ANKRD11, JAG1, NLRP1, HNRNPL, ANKRD10, OSBPL1A, MTHFD1L, FAF2, QSER1, HTATIP2, CDYL, DIAPH1, G3BP1, WIZ, PARVA, SORBS1, TMEM245, MED16, IL6ST, CLIP1, SSR3, NKTR, MXRA7, SLC4A7, GOLGA4, S100A10, MARK4, NELFCD, EMP1, RRM1, CDK6, MTA1, ANGEL1, ADAM9, ARL8B, TGOLN2, MBD4, SNRNP70, RBBP6, DCAF7, PDPN, SNX24, PPIF, ATXN7, TINF2, CAV2, IDH1, RHOT2, CBX4, GNS, ADD3, RCL1, PAICS, DHX36, BCAR3, PLEKHA1, DDX31, IFI16, BCLAF1, LAMP2, CELF1, LUC7L3, GALNT10, CFLAR, PSMB2, INO80, MAST2, RBPMS, TMC6, HPS4, NCOA1, UBA2, SULT1A2, EIF3B, SORT1, CD46, ZMYND8, MTF1, TIMP2, CSE1L, JPT2, ECPAS, G6PC3, DAXX, PAM, TKT, PPP6C, YY1, MTDH, RHBDD2, ANKFY1, CCND2, MKKS, SLC7A8, TGFB2, LAPTM4B, NNMT, TGFBR1, ATP2B4, DNAJC10, POFUT2, PRRC2A, SNCA, PFDN5, SNX6, COL4A6, KDM5B, LZTS2, LAMA1, MAPK1IP1L, ANXA1, ATP2B1, GRK6, STAU1, CMTM4, LANCL1, TNFRSF10A, TRA2B, HNRNPC, PBRM1, PRICKLE4, SPINT1, XPNPEP1, MRTFA, DICER1, DNAJB9, NEMF, HIGD1A, FAM3A, IGF2R, NPRL3, PGRMC1, DNAJB6, PTBP1, BIN3, SRSF7, ESD, STC2, MRPL41, SP1, PAXBP1, HLA-G, RBM17, RAB18, UNC93B1, LRBA, TNFRSF25, BCL2L11, PARP2, COL5A2, SRSF1, RNF114, TRPM7, PGLS, TAOK3, EGFR, RAB5A, CD99, GOLGA3, CHD4, ZC3H15, KDM4B, CGGBP1, BTF3L4, PLXNA2, PRKDC, CMTM6, SCAND1, TNK2, SRSF5, FNDC3B, TBCB, KIF1B, PTK2, CAMTA1, MED8, GTPBP1, CDS2, SH3RF2, SDC2, CD44, CCDC8, PHB1, MTHFR, BAZ1A, CLN6, CDV3, CCDC93, METRN, ARHGEF1, ICAM1, SMARCA4, VAMP3, MBD1, LAD1, APP, ATP6AP2, FAS, UFL1, FSTL3, ABCC3, TAF9, KLF6, GNA12, YWHAE, ATP5MJ, ALS2CL, HDGFL3, RALA, KIAA0319L, PSMD1, MED23, HSPD1, ESYT1, EEF2, GRSF1, KHDRBS1, SYPL1, SGSM2, TOM1L2, RTF2, FAHD2A, OSBPL3, SIRPA, SLC23A2, PON2, SLC6A8, LSM4, ATN1, ATP6V0E1, CXXC5, GPAA1, SEC11A, C1RL, G3BP2, ATP2C1, CLIP4, ABI2, KPNA1, ATAD3A, WDTC1, SLC11A2, NOTCH2, FN1, TREX1, TRAPPC12, SNRNP27, CCDC92, USB1, LOXL2, MTMR11, ITM2B, DNAJC16, CNIH4, TMX4, CHD1L, PHF20L1, SYDE1, FBXO42, SMARCE1, ACTR3, PKD1, OSBP, FKBP5, FAM222B, LRP1, NIBAN2, UPF3A, SRGAP3, GNAO1, SLC29A1, IGF1R, CACFD1, SEMA3C, AP2S1, DAZAP1, EPRS1, AAK1, TMBIM4, EIF4A1, WDR33, SPTBN1, VPS13B, MTUS1, BBX, XPO6, GART, ARAP1, TUSC3, SRPRB, RRP1B, SNRPB, ARVCF, FGD2, PSAT1, LUC7L, RAD1, MUC1, APOC1, PCGF1, MICAL3, LDLR, STK36, ITGB5, WDR48, DHX15, ANXA2, CELF3, CAVIN1, CPSF1, DMPK, B4GALT1, PERP, FKBP4, MIMS2, ZNF410, NR2F6, COPB1, TMEM234, HLA-C, FGFR1, RARG, RDH13, WDR45, GNAI3, SMARCC1, DNPEP, SRRM2, SLC39A6, MRPL30, RBM39, TMED7, CHD7, LRCH4, ZBTB7A, RUNX1, RAB14, SGCB, AKTIP, ARL6IP5, FKBP8, RPL4, PDP1, AXL, COL1A1, PLPPR2, CTBP1, SAMD4B, PDIA3, STIP1, PBX1, CXXC1, LUZP1, SRSF2, NAP1L4, PRKAR2A, RIMKLB, ACAA2, TAX1BP3, GDI2, ALDH18A1, CDH11, CALM1, SRP72, AJUBA, SULT1A1, RUBCN, SAR1B, SLC43A3, SRRM1, AMFR, PTGDS, PRKAR1A, EXT1, ETS2, CDC42EP4, PVR, SF3A2, LPIN1, TUBB, EPS8L1, HR, PCNP, MICALL1, UQCRB, WNK1, TNRC6A, OGT, ZFP36L1, PPP6R3, OPTN, CHFR, TRAK1, MAN2A1, MAP2K7, CREB3L2, DKC1, TENT2, MDM4, TM7SF3, GPSM3, SLC22A23, WDR41, SH3GLB1, STYXL1, ERLEC1, MED12, SLC7A11, RARRES1, INTS11, SPOP, ZNF444, AP2B1, PEBP1, LUC7L2, KDM6B, AQP3, TFAP2A, APTX, TTC3, SFXN4, CKAP5, NCOR2, AKAP1, YIPF6, DDX3X, MKI67, HNRNPA0, CYP51A1, AGA, PRRC2C, TOMM70, CTBP2, ARTN, CDKN2A, MYO5A, DARS1, PICALM, NDUFB10, SEMA3F, LEPROTL1, TAP2, KLF10, PIGQ, UBE2G2, POLDIP2, IL1B, TMPRSS2, TTC17, SIPA1L1, PTCRA, PLXNA1, SLC20A2, RBM5, UBTF, CA12, TMEM127, NKIRAS2, RNF213, SAV1, HOMER3, EZR, RRAGC, PELI1, BMP1, EFCAB14, ESRP2, ZNF638, TMEM87A, ZFAND3, FXYD3, SESN2, MORF4L1, WHR1, MYLK, ARL4C, SPTLC2, TXNIP, CAST, MIER2, SYNE2, COPS8, BPTF, AKR1C1, JRK, NCOA5, IPO7, SRPK2, MIB1, NF1, DCTD, NR3C1, PITPNA, SLC52A2, FGFR2, PLA2G6, ERLIN2, FUT6, SMARCB1, PROSER1, AK2, CLPTM1, HNRNPD, CLCA2, STAT6, AGTRAP, TMX1, CIRBP, FBXL18, LAMC2, DENR, BACE2, MTMR3, ANKRD17, PRSS23, CABP4, WIPI2, OBP2A, PGS1, FARSA, FAM120A, GOPC, USP33, PHYKPL, STK24, B2M, ETS1, XDH, RPP14, NCOR1, CAT, NRP2, MAU2, PXK, CD24, MED1, KCTD13, SRD5A1, EXOSC7, BIRC6, DCBLD1, GOLGA7, HNRNPDL, GDPD5, PTEN, B3GALT6, SH3TC1, POLR2J2, ELL2, TRAPPC3, NOLC1, YPEL5, EWSR1, SS18, EPC1, PPP1R10, RPL37, RALBP1, MYO1E, CDK10, ESRP1, UXS1, ADARB1, TAF2, PACS1, FBXO21, NET1, PWP1, BNC1, KCTD10, CUL4A, HSPA9, PARD3, DDX42, HNRNPA2B1, XIAP, LARS1, RIPOR1, PPP1R12A, TNFRSF1A, ARHGAP35, MED19, MAPK8IP3, ATOSB, MBNL2, NFE2L1, CLU, USP4, CIZ1, ELOVL1, TPP1, ARHGEF7, FBLIM1, SCNN1A, BCAM, SNX3, KDM3B, HTT, NABP1, FRYL, PLAU, HSPA13, MCL1, CTNNB1
